Paper: PMC9347127
Source: Rummagene, which extracts columns of genes from supplementary tables. Genes are given as human symbols even where the study used another organism, and not in the table's order.

Column: 41232_2022_209_MOESM1_ESM.docx-5-Compounds_Fractions
Caption: stem, and flowers, were purchased from Zi Ning Zhong Yao Ying Pian Co., Ltd. (Chuan20**1**)  Additional file 1
Genes (7): ATP5PF, F2, F3, F5, F7, F8, F9
